Source: Rummagene, which extracts columns of genes from supplementary tables. Genes are given as human symbols even where the study used another organism, and not in the table's order.

Genes (13): CCL11, CCL2, CCL20, CCL3, CCL4, CCL5, CXCL1, CXCL10, CXCL3, CXCL8, CXCL9, PF4, PF4V1
Column: fcimb-07-00324.nxml--Chemokine
Caption: manifests with impaired consciousness and coma in both children and adults (Idro et al., 20**1**)  Selected human and murine chemokines and their receptorsaHumanCCL2CCL3CCL4CCL5CCL11CCL20CXCL1CXCL3PF4PF4V1IL-8CXCL9CXCL10

Genes (12): CCL11, CCL2, CCL20, CCL3, CCL4, CCL5, CXCL1, CXCL10, CXCL3, CXCL9, PF4, PF4V1
Column: fcimb-07-00324.nxml--Gene

Paper: PMC5517394
